Gene lists read by software from the paper's tables and supplementary files (Rummagene). Names were converted to human gene symbols, whatever the organism studied; row order is not kept.

Genes (13): ACAN ADAMTS1 ADAMTS6 HAPLN1 LUM MMP16 MMP24 MMP25 P3H1 SPAM1 SPOCK3 SPON1 VCAN
Column: v1.xml-Table_1-Genesymbol

Paper: PMC4447495
